Gene lists read by software from the paper's tables and supplementary files (Rummagene). Names were converted to human gene symbols, whatever the organism studied; row order is not kept.

Genes (9): VHL, RET, MAX, TMEM127, SDHD, FH, SDHB, KIF1B, SDHA
Column: fendo-11-574662.nxml--Gene
Caption: The clinical and genetic features of the patients are shown in Figure 1 and **Tables 1**  Clinical and genetic characteristics of variant-positive patientsSDHBSDHARETSDHDVHLFHMAXTMEM127KIF1B

Paper: PMC7761866
